Paper: PMC8957445
Gene lists read by software from the paper's tables and supplementary files (Rummagene). Names were converted to human gene symbols, whatever the organism studied; row order is not kept.

Column: CMMM2022-5650024.nxml--Biomarkers
Caption: and we found that 6 out of 8 biomarkers were DEGs in supplement dataset (**Table 1**)  DEG analysis in supplement dataset of 9 biomarkers. MCEMP1 was not sequenced in supplement datasetCLIC1MCEMP1PSTPIP2UFD1CD177SEPT9NDUFAF1GCAUBE2A
Genes (9): CD177, CLIC1, GCA, MCEMP1, NDUFAF1, PSTPIP2, SEPTIN9, UBE2A, UFD1
